Paper: PMC9555085
Source: Rummagene, which extracts columns of genes from supplementary tables. Genes are given as human symbols even where the study used another organism, and not in the table's order.

Column: 12935_2022_Article_2738.nxml--Gene
Caption: Ambra**1**  The onco-suppressor and oncogenic factors involved in the uncontrolled cell proliferation of melanocytesMC1RCDK4BRAFCCND1RAS and NRAS (neuroblastoma RAS viral oncogene homolog)c-KITGNAQ (guanine nucleotide-binding protein G(q)) and GNA11 (guanine nucleotide-binding protein subunit α-11)P53TP 53P16BCORL1PPP2R3B (gonosomal protein phosphatase 2 regulatory subunit B, beta)RASA2 (RAS p21 protein activator 2)PTENCDKN2A
Genes (10): MC1R CDKN2A PTEN BCORL1 CCND1 RASA2 TP53 PPP2R3B CDK4 BRAF
